Paper: PMC10791888 (part 2 of 4)
Gene lists read by software from the paper's tables and supplementary files (Rummagene). Names were converted to human gene symbols, whatever the organism studied; row order is not kept.

Column: Table1.XLSX-Table_S3-Unnamed_27
Genes (72): AAR2, AARS1, ACD, AGO1, AGPAT1, AK1, ANAPC1, ARHGEF18, ARSA, ATG13, ATG4B, ATP5PB, ATP6V0D1, B4GALT4, BABAM1, BABAM2, BICD2, BNIP3, BPNT2, BYSL, CASP7, CCDC88A, CDIPT, CDK5, CELSR1, CIAO1, CIRBP, CLDN2, CNOT3, CNOT7, COMT, COPG2, CSNK2A2, CTSA, CTSS, CTTN, DCTN3, DERA, EEF1E1, EML2, EXOC5, FBXO6, GARS1, GFPT1, GPHN, HABP4, HACD2, HSBP1, IGHMBP2, LYN, METTL15, MIF, MKRN1, MPV17L2, MRPL13, MRPS6, NAA35, NCK1, NDUFA2, NEDD8, PIP4K2A, PMM2, PSEN1, PSMA3, PSMA7, PSMD14, PSME3, QARS1, RPL13, SEC24D, UBA1, YIF1A

Column: Table1.XLSX-Table_S3-Unnamed_28
Genes (75): AARS1, AASDHPPT, ACAD10, ACD, ACOX3, AIFM2, AKR7A2, ANAPC10, ARSB, ATG13, ATP6AP2, ATP6V1G2, BABAM1, BABAM2, BAG4, BOP1, BRD7, BUD31, C1GALT1C1, CARS1, CC2D1A, CDC42EP3, CDK4, CENPF, CHMP4A, CIAPIN1, CNOT3, CNOT4, CNOT7, CORO1C, CPSF1, CSNK2A2, CTSA, CTSC, CUL5, CYB5A, CYP2S1, DDX19B, DERL1, DHPS, DNM1L, DPY30, EMC10, EPRS1, FBXO7, GABARAPL2, GFPT1, GPHN, GSK3B, HSD17B8, HSPA1L, INTS1, MAPK1, MAPK3, METTL3, MRPL13, MRPL14, MTFMT, NAE1, NEDD8, NIT2, NPC2, NPLOC4, NUP50, PIP4K2C, PSEN1, PSMC3, PSMD2, PSMD7, PSMD8, RPA2, RPL17, SPTA1, STAU1, UBE2M

Column: Table1.XLSX-Table_S3-Unnamed_29
Genes (76): AASDHPPT, ABHD14B, ACD, ACOX3, ACTR10, AK1, ALDH1B1, AMACR, AP1M1, ASNS, ATG7, BABAM1, BABAM2, BAD, BAG4, BCAR3, BRD7, BYSL, CAND1, CBR1, CBX8, CD14, CDH4, CDK5, CEP55, CHMP4B, CNOT7, CNTNAP1, COMT, CPPED1, CPSF1, CSNK1A1, CTNNB1, CTSS, CTTN, CWF19L2, CYB5B, CYP2S1, DAP3, DCP1B, DERA, EEF1A2, EEF1D, ERCC5, EXOC3, FUCA2, GABARAPL2, GANAB, GSK3B, GTF2A1, HSPA8, IFNGR1, JMJD6, MCRS1, METTL3, MRPL15, MTFMT, MTPN, NDFIP2, NOA1, NR2C2, NUP58, PGAM1, PLD1, POLDIP2, PSMD11, PSME1, RAB23, RAB24, RAB35, RAB6A, RPL35A, SEC23A, SPTBN2, UBA1, UBR2

Column: Table1.XLSX-Table_S3-Unnamed_30
Genes (74): ACOT1, ADA, ADAR, AIFM2, ALDH3A1, AP3B1, APEH, ATG4B, ATP6V0D1, BAG4, BCAR3, BCL9L, BLK, CALCOCO1, CAMSAP2, CARS1, CBX1, CCDC88A, CD44, CD47, CDK5, CDK9, CHID1, CNN2, CORO1C, COX5A, CPS1, CSNK2A2, CTSA, CUL5, CWF19L2, CYCS, DAD1, DCP1B, DCTN3, DDX54, DERL1, DNAJC1, ECI2, EEF1D, EEF1E1, ERP44, EXOC5, FGA, GALNT4, GARS1, GFPT1, GTF2A1, HARS2, HEXIM1, HSPA8, HSPB1, LNPEP, MPV17L2, MRPL13, MRPL43, NCBP1, NEDD8, OPLAH, PDIA3, PGRMC1, PLD1, PRDX4, PSMA7, PSMD14, RABEP1, RAP1A, RING1, RPL36, RPL37A, SEC24D, SERPINB12, SYNJ2, UFD1

Column: Table1.XLSX-Table_S3-Unnamed_31
Genes (71): ADA, ADAR, AGO1, AMACR, APIP, ATG7, ATIC, BAG4, BCL9L, BICRA, BLK, BLMH, CAND1, CD2AP, CD44, CDK5RAP1, CDYL, CELF1, CENPF, CHMP4B, CNTNAP1, COG1, CSNK1A1, CTNNA1, CTNNB1, CTSA, CTSC, CUL4A, DARS1, DBI, DBT, DDX6, DERL1, DNPH1, EIF3D, EIF3J, EIF4A3, EPHX2, FAM91A1, FBXO6, FMC1, GAN, GFPT1, GORASP2, HARS2, HEXIM1, HSPA8, HSPB1, IFNGR1, MCCC2, MRPL13, MRPL46, MTERF4, NUP42, PLD1, POLR2G, PRDX5, PRNP, PSAP, PSMA3, PSMD11, PSMD2, RPL32, RPLP1, RPS4Y1, SEC23A, SERPINB12, SLC15A4, STUB1, TOR1B, USP14

Column: Table1.XLSX-Table_S3-Unnamed_32
Genes (76): ADAR, ADK, AIDA, AIFM2, AP1M1, ATG7, ATP5PB, ATP6AP2, BCL9L, BICD2, BICRA, BLMH, BNIP3, CAND1, CARS1, CD14, CDC16, CEACAM1, CEP55, CERS5, CNOT3, CNTNAP1, COG1, CTNNA1, CTNNB1, CTSA, CTSC, CTSS, CWF19L1, CYB5A, DBT, DCAF13, DDAH1, DNAJC1, DNAJC8, DNM1L, DPP7, DTX3L, EIF5A, ELP4, EPRS1, ERP44, FAU, FBXO7, GABARAPL1, GLIPR1, GOLGA2, GPHN, GPS1, HEXIM1, HSPA8, HSPB1, KARS1, KLHL22, MPV17L2, MRPL15, MRPS6, NAF1, NUP50, PLPP6, PRPF38A, PSEN1, PSMA3, PSMB3, PSMC3, PSMD14, PSME1, RPS10, RPS15, SEC24D, SH3BP4, SLC15A4, THOP1, TSPAN14, TUBA4A, YBX1

Column: Table1.XLSX-Table_S3-Unnamed_33
Genes (73): ADK, AGO1, AIFM2, ALDH1B1, AP3B1, B4GALT4, BLMH, BNIP3, BPNT2, BRD7, C1GALT1C1, CAND1, CBX8, CD44, CDC16, CDK4, CEBPB, CERS5, CFL2, CIAO1, CLN6, COG1, CPSF1, CTNNA1, CTSC, CTSS, CTTN, CUL4A, CUL5, CWF19L2, CYB5B, DDAH1, DERA, DNPH1, DTX3L, EEF1A2, EFTUD2, ELP4, EPRS1, EXOC5, FBXO7, FEN1, GABARAPL2, GARS1, GOSR1, GPAA1, GRB2, GSK3B, HSPA8, HSPB1, KARS1, KLHDC10, LAMTOR5, MRPL13, MRPS12, MTPN, NIP7, NUP58, POLR2G, PRPF38B, PSMC3, PSMD11, PSMD2, PSME1, PSME2, RPS19, RPS4Y1, SLC2A3, SLC38A9, SPTA1, TUBB4B, UBA1, ZYX

Column: Table1.XLSX-Table_S3-Unnamed_34
Genes (68): AGO1, AGPAT1, AMACR, APEH, ARK2N, BABAM2, BNIP3, BOP1, BRD7, CD47, CDK5, CELF1, CHCHD3, CHCHD4, CIAO1, CIRBP, CNOT3, CORO1C, CTNNB1, CTTN, CUL5, CYCS, DAP3, DCP1B, DERA, DFFA, DTX3L, EEF1D, EIF1AX, EIF2D, EMG1, ENDOG, EXOC5, FARS2, FGA, GABARAPL1, GARS1, GEMIN4, GPS1, GSDMD, GSK3B, GTF2A1, HARS1, HSPB1, IARS1, KHSRP, KPNA6, LRSAM1, MRPL43, MRPS18B, NOL8, OTUB1, PHF23, PLD1, POLR2G, PSMD14, PSMD7, PSME3, PTCD1, PUM2, RO60, SH3BP4, SLC25A6, SOD1, SPTBN2, STBD1, UBA5, VAMP2

Column: Table1.XLSX-Table_S3-Unnamed_35
Genes (72): AGPAT1, AIFM2, ANAPC1, ARCN1, BAD, BRD7, C1GALT1C1, C1RL, CAMSAP2, CDC42BPB, CDK5RAP1, CDK9, CELSR1, CERS5, CHCHD6, CHD2, CHMP4B, CIRBP, CNOT3, COA3, CPS1, CTNNA1, CTSA, CWF19L1, DARS1, DCTN3, DDX20, DDX6, DNM1L, DNPH1, EEF1A2, EIF2D, EIF4A3, EIF5A, EMSY, FA2H, FAU, FBXO6, GABARAPL2, GALNS, GEMIN7, H2AC6, H2AX, HABP4, HARS2, IARS1, KARS1, MAP2K1, MEPCE, MRPS10, MTCH1, MTFMT, NUP205, OTUB2, PLPP6, POM121C, PSMD2, PSME1, PUM2, RAB1B, RAB6A, RHOA, RPL13, SCAF8, SERBP1, SOD2, SORT1, SYNJ2, TNRC6A, TOLLIP, UBE2V1, VPS51

Column: Table1.XLSX-Table_S3-Unnamed_36
Genes (70): AIDA, AKR7A2, AP3B1, ARAF, ARSA, BCL9L, CACTIN, CASP7, CD14, CDH2, CEACAM1, CENPF, CHD2, CHD6, CIAO1, CNOT3, CNOT4, CNOT7, COMT, CTSA, CYP2S1, DBI, DCAF13, DCTN3, DDX6, DERA, DERL1, DNPH1, DPM1, DTYMK, EIF3J, EIF4G3, ENDOG, EPS15, ERCC5, FBXO7, GARS1, GEMIN7, GFPT1, GSDMD, H2AX, HARS1, HDAC6, HEXIM1, HRNR, KARS1, KHSRP, MAPK3, MRPS26, MTMR3, MTPN, MVK, PEX10, POLR2G, PPP1R8, PSMA3, PSME2, RAB24, RAP1A, RAVER2, RIDA, RPL17, SERPINB12, SMARCC1, SRP68, STAU1, TNRC6B, TOR1B, UBR2, VTA1

Column: Table1.XLSX-Table_S3-Unnamed_37
Genes (67): ANAPC1, APIP, ARHGAP17, ATG7, ATP2A3, BICRA, CALU, CBX8, CD47, CEACAM1, CELF1, CERS5, CHD8, CHMP4B, CNOT7, COMMD10, CPS1, CTTN, CYB5A, DBT, DCAF13, DCTN3, DDX20, DERA, DNM1L, DNPH1, ECI2, EEF1D, EIF5A, EPRS1, FA2H, FBXO6, FBXO7, FGA, FUCA2, GEMIN4, GLIPR1, GOLGA2, GORASP2, GSK3B, HARS2, HERC2, HSPA8, JAGN1, KHSRP, LARS1, MDFIC, MRPS5, NAE1, NAF1, NAGA, PHF23, POM121C, PRDX5, PSMF1, RBM6, RHOA, RMC1, RPL32, RPL35A, SERPINB12, SLC15A4, SPTA1, SRP9, TUBA4A, UFD1, YKT6

Column: Table1.XLSX-Table_S3-Unnamed_38
Genes (69): APIP, ATG7, ATP5PB, ATP6V0D1, BLK, BOP1, CAND1, CASP7, CCDC88A, CDC42BPB, CELSR1, CHCHD3, CIAO1, CNOT3, CNTNAP1, CPS1, CTBP1, CTNNB1, CYBA, DAD1, DARS1, DCP1B, DDAH1, DENND4C, DHX30, DNAJC8, DPP7, EEF1E1, EIF1AX, EIF4A3, EPHX2, EPRS1, FAU, FBXO6, FUCA2, FZD5, GALNT4, GNPDA1, GRSF1, GSK3B, GTF2E1, HABP4, HEXIM1, HIKESHI, HSPB1, JMJD6, LARS1, LMCD1, MARS1, MED12, MTCH1, NCBP1, NCK1, NUP205, POM121C, PRNP, PRPF38A, PTBP2, RP9, RPL17, RPL32, RPL36, RPS10, SERPINB9, SPTBN2, TIMM13, TSPAN14, TUBB4B, USP14

Column: Table1.XLSX-Table_S3-Unnamed_39
Genes (68): ARAF, ATP5PB, ATP6AP2, BAG4, BLMH, BUD31, CARS1, CC2D1A, CCNL2, CDH2, CDK5, CHCHD4, CHCHD6, CHD2, CLGN, CNOT7, CORO1C, CPSF1, CTNNB1, CYB5A, DAP3, DARS1, DCTN3, DERA, DERL1, DNM1L, DNPH1, DTX3L, ELOVL1, EPHX2, EPRS1, EXT2, FBXO38, FBXO7, GABARAPL2, GAN, GANAB, GARS1, GEMIN7, GSDMD, H2AX, HBS1L, HEXIM1, HSBP1, HSPA8, IARS1, KIF11, MAN1A2, MARS1, ME1, METTL3, NEDD8, NIT2, NUP50, OPLAH, PSMA3, PSMA7, RPL23, RPLP1, RPS10, RPS4Y1, RPUSD3, SLC15A4, TIGAR, TIMM17A, VAMP2, VAT1, WWOX

Column: Table1.XLSX-Table_S3-Unnamed_40
Genes (70): ATG13, BAG4, BNIP3, BOP1, CAND1, CASP7, CCNT1, CD14, CD2AP, CDK5RAP1, CEACAM1, CHCHD6, CHMP4A, CIAO1, CLN6, CTBP1, CTNNA1, CTSS, CUL4A, DAP3, DARS1, DBI, DDX19B, DHRS7B, DNM1L, DNPH1, DPY30, E2F4, EFR3A, EIF4A3, EPHX2, EXOC3, FA2H, FAU, FBXO6, GABARAPL2, GANAB, GARS1, GEMIN4, GFPT1, GLIPR1, H2BC18, HABP4, HDAC6, HERC2, HSPA8, IARS1, IFNGR1, KARS1, LOXL2, MAN1B1, ME1, MEPCE, MMAB, NPLOC4, PARS2, PDK3, PGAM1, PSMD11, PSMD8, RPS4Y1, RPUSD3, RPUSD4, SAMD4B, SH3BP4, SLC2A3, TIMM9, TWF2, VPS51, YBX1

Column: Table1.XLSX-Table_S3-Unnamed_41
Genes (66): ATG7, BCL9L, BOP1, BRD7, CC2D1A, CCDC88A, CCNY, CD44, CD47, CELSR1, CERS5, CHD2, CHMP4B, CLN6, CNTNAP1, CTNNB1, CUL5, CWF19L1, DARS1, DBT, DERA, DNAJC1, DNPH1, DTYMK, EFR3A, EIF2D, EMG1, EXOC5, FAM20B, FAR1, FBXO38, FBXO7, GARS1, GFPT1, GOLGA2, GORASP2, HABP4, HAT1, HMGA1, HSPB1, HSPBP1, INTS1, JMJD6, KARS1, KHSRP, LRP4, MARS2, MEPCE, MTPN, MUC13, NR2C2, PDHX, PHF23, PLD1, PSMD14, PSME1, RPUSD4, RRP7A, RTRAF, SERBP1, SH3BP4, SLC38A9, STBD1, TYSND1, VTA1, YWHAZ

Column: Table1.XLSX-Table_S3-Unnamed_42
Genes (70): ATP2A3, BICD2, BPNT2, BTAF1, CD14, CD2AP, CDC16, CDC42BPB, CHCHD4, CHD6, CHMP4B, CIAO1, CNOT3, COA3, CTTN, CUL4A, DARS1, DCAF6, DDAH1, DNAJB6, DNAJC1, DPM1, DTX3L, ECI2, EIF3J, EIF4A3, EIF5A, ELOVL5, EPHX2, FBXO6, FEN1, FIS1, GALNS, GALNT4, GFPT1, GRSF1, GSDMD, GSK3B, H2AC21, HDAC6, HEXIM1, HRNR, HSBP1, HTT, IGHMBP2, JMJD6, KARS1, LARS1, LRSAM1, MCRS1, MTPN, MVK, NAE1, NUP50, PDK3, PIP4K2C, PPT1, PSMD2, PUM2, RHOA, RTRAF, SEC11A, SKP1, SLC38A9, SOD1, SRP9, TOLLIP, UFM1, YKT6, ZYX

Column: Table1.XLSX-Table_S3-Unnamed_43
Genes (65): ATP5PB, BOP1, BUD31, CD44, CDC16, CDH2, CDK4, CHCHD6, CHD8, CIAO1, CIRBP, COA3, COA6, CUL4A, CWF19L1, DCAF13, DCP1B, DHPS, DNAJC1, EEF1A2, EEF1D, EEF1E1, EIF5A, EPB41, EPHX2, EPRS1, FAU, FMC1, FZD5, GANAB, GARS1, GLIPR1, GOLGA2, GSK3B, H2AC6, HABP4, HEXIM1, HSPA1L, HSPA8, HSPB1, IDUA, INTS3, KHSRP, LARS1, MARS1, MDC1, MIB1, NARS1, NCK1, PDIA3, PGAM1, POLDIP2, PSAP, PSME3, RHOA, RING1, SCAF8, SLC20A2, SLC2A13, SLIRP, SOD2, STK3, TOM1, YWHAZ, ZDHHC20

Column: Table1.XLSX-Table_S3-Unnamed_44
Genes (65): ATP6AP2, BRD7, BYSL, C1GALT1C1, CD47, CDIPT, CDK5, CDYL, CHD2, CHMP4A, CLN6, CNN2, COG1, COMT, CWF19L2, DARS1, DCP1B, DDX6, DIMT1, DNM1L, EEF1D, EIF4A3, ELOVL1, EPB41, EPS15, ERBIN, FAR1, FBXO38, GABARAPL1, GARS1, GDE1, GFPT1, GLRX, GPAA1, H2AX, HBS1L, HERC2, HIRA, HSPA8, HSPB1, ICE1, IFNGR1, IVD, KARS1, MARS1, MEPCE, MIF, MRPL11, MRPL13, NCBP1, NMI, PLPP6, PRNP, PSEN1, PSMA3, PTBP2, RIDA, RNF25, SLU7, SMPD4, SP100, SPTLC2, TNIP1, TNRC6B, VAT1

Column: Table1.XLSX-Table_S3-Unnamed_45
Genes (62): ARK2N, BABAM1, CAND1, CDC42BPB, CDK4, CDK9, CEACAM1, CHD6, CIAPIN1, CNOT3, CNOT7, COL5A1, COPS8, DAP3, DDX20, DERA, DNAJC1, DNM1L, ECI2, EFTUD2, EIF4G3, EPHX2, EPRS1, EXOC3, EXOC5, GABARAPL2, GDE1, GEMIN4, GLUD2, GNG5, GNPDA1, GOLGA2, GPS1, H2BC18, HDAC6, HIKESHI, HMGA1, HSPB1, IQGAP2, JMJD6, KLHDC10, KMT5B, LRP4, MEPCE, MOSPD2, MRPL13, MRPL43, MTERF4, MTPN, NEDD8, NPLOC4, PSMA3, PSMA7, PTBP2, PTCD1, RNF5, RPL32, SMPDL3B, SNIP1, STAM2, STAU1, TNRC6B

Column: Table1.XLSX-Table_S3-Unnamed_46
Genes (64): BAG4, C1RL, CARS1, CBX8, CDH2, CDK5, CEACAM1, CEBPB, CELSR1, CHD8, CLDN2, CNTNAP1, COA3, COPS8, CWC25, DCAF6, DDX54, DNPH1, DTYMK, EIF2D, EPB41L5, EPHX2, EPRS1, EPS15, EXOC5, FBXO7, GALNS, GLE1, GLIPR1, GOSR1, GPAA1, H2AC6, HARS2, HERC2, HINT1, HSPA8, HTT, IDH3B, IGHMBP2, JAGN1, KHSRP, KMT5B, LARS1, MAN1B1, MRC2, MRPL15, MRPS10, MTERF4, NAE1, NAF1, NMD3, NSD2, PSMC3, PSME1, RARS2, RBFOX3, RPL13, RPS10, SKP1, STUB1, TECR, TFB2M, TNFRSF1A, YBX1

Column: Table1.XLSX-Table_S3-Unnamed_47
Genes (64): BCL9L, CALCOCO1, CBX1, CCDC88A, CDK9, CDYL, CELF1, CHCHD4, CHMP4A, CNOT7, COG1, COMT, CWF19L2, CYBA, DCP1B, DNM1L, DRAP1, ECI2, EEF1D, EIF3J, EPHX2, EPRS1, EXOC5, FAM20B, FAM91A1, FAR1, FUCA2, GLMN, GLUD2, GPHN, H2AX, HABP4, HARS1, HSPA8, ICE1, IDUA, INTS3, ISCU, KIF13B, KLHL22, KRT20, LIMD1, METTL3, MPV17L2, MRPL43, MRPS26, MTCH1, NAF1, NARS1, NCBP1, NPLOC4, NUP50, PSMD11, QARS1, RBM22, RPL17, RPL37A, RPS4Y1, SUDS3, TECPR2, THOC2, TIGAR, TNIP1, YWHAZ

Column: Table1.XLSX-Table_S3-Unnamed_48
Genes (63): BLMH, CAND1, CCDC88A, CD44, CEACAM1, CHD2, CHMP4B, CLDN2, CNN2, CNTNAP1, COPS8, CTBP1, CYCS, DARS1, DDX20, DTX3L, EEF1D, EIF1AX, EIF4A3, EIF5A, ERP44, FAR1, FARP2, FAU, FDPS, GEMIN7, GNG5, GNPDA1, GRSF1, HARS1, HARS2, HINT1, HSPB1, IARS1, IQGAP2, KARS1, KIF22, KIFC1, LAMTOR5, LARS1, LPCAT4, LYN, MFSD8, MRPL13, MRPL46, MRPS5, NARS1, NCBP1, NHLRC2, NOL8, NR2C2, NUP58, PSMD14, RNPC3, RO60, RPL23, RPLP1, RPUSD3, TAF10, TENT4B, THUMPD1, TNFRSF1A, USP24

Column: Table1.XLSX-Table_S3-Unnamed_49
Genes (61): BOP1, CARS1, CCNL2, CDC16, CEBPB, CELF1, CHD6, CIRBP, CNTNAP1, COG1, COQ8A, CTNNB1, DBI, DCTN3, DDX54, E2F4, EEF1E1, EIF4A3, EMG1, ENDOG, EXOC5, FAU, FIS1, GABARAPL2, GALNS, GARS1, GLIPR1, GPHN, GSK3B, HABP4, HARS2, HDAC7, HTT, IGFBP4, JMJD6, KCTD15, KDM2A, KPNA3, LNPEP, LRRC8D, LYN, MAN1B1, MAOA, MLYCD, MRPS6, MTPN, NCBP1, NEDD8, NIT2, NUP50, OCRL, PPP1R8, PSMD2, RPL13, RPL35A, RPS15, RPUSD4, SEC23A, TIGAR, TNIP1, VPS18

Column: Table1.XLSX-Table_S3-Unnamed_50
Genes (62): BTAF1, CASP7, CDIPT, CDK5, CERS5, CHCHD4, CHD8, CNOT4, COG1, COL4A1, CORO1C, CSTA, CUL4A, DCAF6, DDX6, DFFA, EEF1A2, EIF3D, EIF4G3, EPPK1, EPRS1, FBXO7, FZD5, GARS1, GFPT1, GLIPR1, GOLGA2, HACD2, HARS1, HDAC6, HERC2, HSPA8, IDUA, KARS1, KIF22, KLHL22, KPNA3, KPNA6, LRP4, MAGOH, MAP4K4, MAPK1, MED12, MRPL13, MRTFA, NAF1, NMD3, NOL8, OSBP, OSMR, PACSIN3, PRDX5, PSME1, RPL17, RPL36, RPS19, SERBP1, TMEM259, TNRC6A, TOLLIP, TSEN2, VTA1

Column: Table1.XLSX-Table_S3-Unnamed_51
Genes (64): BUD31, CBX8, CDK4, CDK9, CHD2, CHMP4A, CNOT3, CNOT7, COL4A1, CORO1C, CPSF1, CTSA, DAP3, DDAH1, DERA, DNAJB6, EEF1D, EIF4G3, EPHX2, EPRS1, FA2H, FGA, GEMIN4, GEMIN7, GFPT1, GLE1, GLRX, GORASP2, HARS2, HINT1, HSD17B8, HSPA8, IARS1, IVD, KHSRP, KLHDC10, LAMP2, LNPEP, LRSAM1, MAIP1, MARS1, MINPP1, MTFMT, NARS1, NCBP1, NDFIP2, NPLOC4, PARS2, PDCD4, PDIA3, PGAM1, PRNP, PRPF38A, PSME2, RPL23, RPS4Y1, RPUSD3, SLC2A13, SNX1, TNIP1, TPP1, TRIM3, WDR4, ZMYND11

Column: Table1.XLSX-Table_S3-Unnamed_52
Genes (62): ARK2N, CCDC88A, CDK5, CEACAM1, CHD6, CHMP4B, CNOT7, CPS1, CSNK1A1, CTNNA1, CYCS, DCTN3, DERA, DNAJC1, DNPH1, EFTUD2, ELOVL1, EPRS1, ERCC5, FBXO6, GABARAPL2, GLE1, GLRX3, GLUD2, GNPDA1, GPAA1, HBS1L, HSPA8, IARS1, KARS1, KHSRP, KLHL22, KRT20, LHFPL2, LIMA1, LRSAM1, MAPK1, MCCC2, MCRS1, MDFIC, MMAB, NCBP1, NR1H2, NR2C2, NUDT1, NUP205, PGRMC1, PKN1, PPP1R8, PRNP, PSMA3, PSME3, RPL35A, RPUSD3, SLC5A6, SMG8, TNRC6B, UBA1, VMP1, VTA1, YBX1, ZYX

Column: Table1.XLSX-Table_S3-Unnamed_53
Genes (60): C1GALT1C1, CD44, CDK9, CELF1, CHD8, CIAO1, COQ8A, CPSF1, CSNK2A2, CTNNB1, DAD1, DDX20, DFFA, DNAJC8, E2F4, EHMT1, ELP1, EXOC5, FAU, FBXO7, GALNS, GLIPR1, GLUD2, GOLGA2, GPHN, HABP4, HEXIM1, HSPB1, KARS1, KHSRP, LAMP2, LARS1, LRP4, MAP2K1, MAPK3, MDC1, MED12, MGST1, MIB1, MVK, NUP205, NUP42, NUP50, PHF23, PKN1, POLR3B, PRDX5, PSMA3, PSMA7, PSME1, RAB1B, RPL36, SAMD4B, SMPDL3B, SNIP1, UBA1, UBE2M, VPS39, YTHDF1, ZFC3H1

Column: Table1.XLSX-Table_S3-Unnamed_54
Genes (61): CAND1, CDK5, CEACAM1, CELSR1, CHMP4A, CIRBP, CPPED1, CTNNA1, CTNNB1, CTSA, CTSC, DBI, DDX6, DHPS, DNPH1, ECI2, EIF2D, ELP4, FBXO6, FUCA2, FZD5, GEMIN7, GORASP2, GOSR1, GPHN, GSDMD, HACD2, HSPA8, HSPBP1, IARS1, KHSRP, KLHL22, LARS1, MAGOH, MAN1B1, MAPK3, MAPRE3, METTL3, MIF, MLYCD, MRPL13, NDUFA2, NUP50, NUP58, PDIA3, PDK3, PIK3C3, PLD2, PRPF38A, PSAP, PSMC3, PSME1, QARS1, RAB24, RPS4Y1, SLC25A1, SRBD1, TIGAR, UBE2M, UBR2, VPS51

Column: Table1.XLSX-Table_S3-Unnamed_55
Genes (56): CARS1, CDK5RAP1, CELF1, CHCHD6, CNOT3, COXFA4, CSNK1A1, CTSA, CTSC, CTSS, CTTN, DBT, DIMT1, DNPH1, DPM1, EIF3D, EIF3J, EPHX2, GABARAPL2, GAN, GLIPR1, GPAA1, GSDMD, GSK3B, GXYLT1, HARS1, HSPB1, IDH3B, IDUA, LARS1, LIMD1, MAN1B1, MARS1, MDFIC, MECP2, MGST1, MRPL13, MRPS26, MTCH1, OBSL1, PARS2, PGAM1, PIP4K2C, PPM1G, PRDX5, PSMA3, PSMD11, PTBP2, QARS1, RARS1, RMC1, RPUSD3, SOD1, SRP9, TNFRSF1A, UFD1

Column: Table1.XLSX-Table_S3-Unnamed_56
Genes (56): CASP7, CENPF, CERS5, CHMP4A, CNOT4, CNOT7, CSNK2A2, CTSS, CTTN, DCAF6, DCTN3, DNAJB6, DPY30, EIF1AX, EIF5A, EML2, EPRS1, GARS1, GLMN, GRB2, HABP4, HARS2, IARS1, IDUA, KHSRP, LMCD1, MAN1B1, MARS1, MCCC2, MDC1, MED12, METTL3, MTCH1, MTERF4, MTMR3, MYO10, NDUFA9, NPLOC4, OTUB2, PDK3, PLD1, PLPP6, PRNP, PSMB3, PSMD11, PSMD14, PTCD1, RARS1, RO60, RPL17, RSRC1, SPTLC2, STK3, TNIP1, UFM1, USP14

Column: Table1.XLSX-Table_S3-Unnamed_57
Genes (58): CBX1, CERS5, CHMP4B, CIAO1, CNOT7, COQ8A, CSTA, CTTN, CUL4A, DDAH1, DDX20, DHX30, DNAJC1, EBAG9, EIF4A3, EMSY, EPB41L5, FAM20B, GEMIN4, GEMIN7, GLE1, GNPDA1, GSDMD, HACD2, HDAC6, HRNR, HSD17B8, IDUA, KARS1, KLHL22, MAN1A2, MAP2K1, ME1, METAP2, MFSD8, MRPL13, MTMR3, MYO15A, NAF1, NDUFAF2, NUDT1, PEX10, PGAM1, POLR2G, PPP1R8, PSMA3, PSMC3, PSMD14, PSMD2, QARS1, RO60, RTRAF, SERBP1, TECR, TIGAR, TNRC6A, UHRF2, WWOX

Column: Table1.XLSX-Table_S3-Unnamed_58
Genes (57): CBX8, CHCHD3, CIAO1, CIAPIN1, CORO1C, CPS1, CTSC, CUL5, DARS1, DENND4C, DERA, DNPH1, EIF4G3, EMG1, ENDOG, EPHX2, FAR1, GOLGA2, GORASP2, GSK3B, HARS1, HERC2, HSPB1, ICE1, IGHMBP2, LAMP2, LARS1, MAN1B1, MAPK3, MED12, MGRN1, MLYCD, MMAB, MRPL15, MRPL43, MYDGF, NDUFB6, NEFH, NIP7, NUP42, PACSIN3, PLPP6, PRDX5, PSMD2, PSMD7, PSMD8, PSME1, RARS1, SAMD4B, SEC23A, SERBP1, TARS1, THOP1, TNFRSF1A, TNRC6B, USP14, XPNPEP1

Column: Table1.XLSX-Table_S3-Unnamed_59
Genes (59): CCDC88A, CHD2, CIAPIN1, CIRBP, CPPED1, CTBP1, CTSS, CWF19L1, DCTN3, DERA, DHPS, DTX3L, DTYMK, ELOVL5, EMSY, EPPK1, EPRS1, FARS2, GPHN, GPKOW, GSDMD, GTF2E1, HABP4, HARS2, HIKESHI, IARS1, ING1, INTS12, LAMTOR5, LPCAT4, MARS1, MOSPD2, MRPL13, MRPS10, MRPS12, MTMR3, NDUFS7, NPLOC4, NUP205, NUP50, NUP58, PCYOX1, PRNP, PRPF38A, PSME1, PSME3, PUM2, QARS1, RAB1B, RBM22, SBDS, SERPINB12, TARS1, TIGAR, TMPO, TNIP1, TRIR, USP24, YBX1

Column: Table1.XLSX-Table_S3-Unnamed_60
Genes (59): CCNL2, CHID1, CIRBP, CNOT3, CSNK1A1, CTNNB1, CWF19L1, CWF19L2, DHX30, DNAJB6, DNAJC1, E2F4, ELP4, EPHX2, ERCC5, ERF, GALNS, GRSF1, GSDMD, GSK3B, H2AX, HDAC7, HLA-C, HSD17B8, IFNGR1, INTS2, JAGN1, LIPA, MAOA, MARS2, MDC1, MRPL13, MRPL15, MRPS18B, MRPS26, NCBP1, NDUFA12, NDUFV2, NSD2, NUP58, P2RX4, PACSIN3, PFKM, PSMA3, PSMA7, PSME2, PTBP2, RAB24, RAB35, RARS1, RNPC3, SCAF8, SLC38A9, TMPO, TNFRSF1A, TNRC6B, USP34, YBX1, YWHAZ

Column: Table1.XLSX-Table_S3-Unnamed_61
Genes (56): CCNT1, CHMP4B, CNN2, CNOT4, CSNK2A2, CTSA, DAD1, DCP1B, DNAJC1, DNM1L, EEF1D, EIF2D, EMG1, EPPK1, EXOC5, FA2H, GALNT4, GSK3B, GTF2B, HCCS, HEXIM1, HSPA8, HSPB1, INTS3, ITIH1, LAMTOR5, MAN1B1, MARS1, MCRS1, MDFIC, MRPS12, MRTFA, MTFMT, NDFIP2, NDUFV1, NUBP2, NUP205, OTUB1, PCYOX1, PEX10, PGAM1, PSMC3, PSMF1, RAB6B, RABGGTB, RBFOX3, RIDA, RO60, RPUSD3, SLIRP, TNIP1, TNRC6B, UFD1, USP47, YTHDF1, ZYX

Column: Table1.XLSX-Table_S3-Unnamed_62
Genes (57): CCNY, CIAO1, CNOT7, CSTA, CUL4A, DCAF13, DDX20, DNPH1, DPY30, EEF1E1, EIF5A, EMSY, ERBIN, FBXO38, FBXO6, GARS1, GTF2F2, HABP4, HCCS, HDAC6, HSPA8, HSPB1, IFNGR1, ISG20L2, KHSRP, LRP4, MAOA, MDC1, ME1, MED12, MRPS18B, MTERF4, MUC13, MYDGF, NEDD8, NUP205, NUP50, NUP58, PAK4, PFKM, PHF23, PIK3C3, PSMD11, PSMD14, PTPN1, RAB9A, RBM22, RHOA, RNF5, RSRC1, SERBP1, SLU7, SNX1, UBA1, UGDH, XIAP, YWHAZ

Column: Table1.XLSX-Table_S3-Unnamed_63
Genes (57): CD2AP, CLN6, CNTNAP1, CPS1, CTSC, DAP3, DDX54, DERL1, DTX3L, DTYMK, EFR3A, EFTUD2, EMSY, ERBIN, ERCC5, FBXO7, FRMD8, GFPT1, HABP4, HDAC6, HDAC7, HEXIM1, HSPB1, HTT, IVD, KARS1, LARS1, LRSAM1, MAPK3, MED12, METTL3, MRPL11, MTPN, MYO10, NAE1, NARS1, NPLOC4, OCRL, OSBP, PDHX, PDIA3, PIP4K2A, PLD1, POR, PSMD14, PSMD2, PTPRS, RABEP2, RING1, RNPC3, RPL32, RTRAF, SNX1, SPTLC2, SRSF8, UBE2M, WWOX

Column: Table1.XLSX-Table_S3-Unnamed_64
Genes (57): CD44, CNOT3, COG1, CPSF1, CTSS, DCAF6, DDX6, DPP7, E2F4, EEF1E1, EIF3D, EIF4A3, ENDOG, ERCC5, EVPL, FEN1, FZD6, GLMN, HBS1L, HEXIM1, HMGA1, HSPA8, ISCU, KARS1, KHSRP, LAMTOR5, MARCHF5, MARS1, METTL3, MINPP1, MMAB, MRPL13, MYO15A, NARS1, NCBP1, NEDD8, NUDT1, OPLAH, OSBPL9, PDIA3, PIK3C3, PIP4K2C, POM121C, PPP1R8, PSMD2, PSME1, QARS1, RABIF, RNF5, RPL13, RPS10, SARS1, STAM2, SUGP1, TARS1, UFD1, XPNPEP1

Column: Table1.XLSX-Table_S3-Unnamed_65
Genes (56): CDC16, COA3, CORO1C, CTBP1, CUL5, DERA, DRAP1, EHMT1, EIF3D, EIF4G3, EPB41, EPHX2, ERH, EXOC5, FGA, GARS1, GNPDA1, HDAC6, HRNR, HSPA8, HTT, KHSRP, KIF11, KIFC1, LARS1, MCCC2, MDFIC, MMAB, MRPL13, MRPL14, MSH3, NCK1, NDUFA2, NEDD8, NSMCE3, NUP42, OSBPL9, PDHX, PDK3, PLD2, POLE3, PPFIA1, PPP2CB, PSME1, PSME2, RAP2A, RPL17, RPL32, RPS4Y1, RTN3, SBDS, TECPR2, TENT4B, TMPO, UGDH, YARS1

Column: Table1.XLSX-Table_S3-Unnamed_66
Genes (56): CDK4, COL5A1, CTNNA1, CUL4A, CWF19L1, DNAJC1, DNAJC8, DTX3L, EIF2D, EIF4G3, ELOVL1, EPS15, ETV3, EXOC3, FAM91A1, FLRT3, GATAD1, GPHN, HERC2, HSPA1L, ICE1, ISCA1, KLHL22, LARS1, LNPEP, LRP4, ME1, MED12, MRPL15, MRPS12, MVK, NCK1, NDUFA2, NDUFAF2, NUCB1, NUP205, NUP50, PARP16, PDK3, PKN1, POLDIP2, POLR2G, PRDX5, PRKAR1B, PSME3, RMI2, RPL35A, RPS10, S100A10, SERPINB12, SLU7, TENT4B, TFB2M, TNRC6B, USP14, YBX1

Column: Table1.XLSX-Table_S3-Unnamed_67
Genes (55): CDK5, COMT, CTNNB1, CWF19L1, DAD1, DNM1L, DNPH1, E2F4, EIF3J, ELOVL1, ELP1, EVPL, EXOC5, FAR1, FBXO38, FMC1, GEMIN7, HABP4, HEXIM1, HSPA8, ISCU, JMJD6, LAMTOR5, LIMD1, LYN, MARS1, MIF, MRPL43, NAGA, NDUFA2, NDUFA9, NEFH, NPLOC4, NUP50, NUP58, PDK3, PFKM, POLDIP2, POM121C, POR, PRPF38A, PTBP2, QARS1, RAP2B, RPL36, RPS19, SCCPDH, SEC11A, SIRT2, SRSF8, TIGAR, TNIP1, UBA1, WWOX, YWHAZ

Column: Table1.XLSX-Table_S3-Unnamed_68
Genes (53): CEACAM1, COPS8, COXFA4, CUL4A, DAP3, DARS1, DPM1, EEF1A2, EEF1D, EIF5A, ELP4, EXOC5, FAU, FIS1, FMNL2, GFPT1, HARS2, HSPA8, HSPB1, ISG20L2, KIF11, LNPEP, MAGOH, MCCC2, MOSPD2, MPV17L2, MRPL46, NCBP1, NDUFAF2, NPC2, NSD2, NUP58, PARS2, PGK2, PHF23, PIP4K2A, PPP1R8, PPP2CB, PRPF38B, PSMA7, RARS1, RBFOX3, RHOA, RPS4Y1, SCYL2, SEC24D, SERINC3, SKP1, SUGP1, TMEM259, TP53RK, UBE2M, XPNPEP1

Column: Table1.XLSX-Table_S3-Unnamed_69
Genes (54): CELF1, COQ8A, DAP3, DARS1, DCAF13, DPY30, EFTUD2, EHMT1, EMC10, EMSY, EPHX2, FA2H, FIS1, FMNL2, FZD5, GABARAPL1, GLRX3, HEXIM1, HSPB1, ICE1, KIF11, LIMS1, MAIP1, MAN1A2, MKRN1, MRPL13, MRPL43, MRPS6, NDFIP2, NDUFA9, NDUFB6, NUCB1, NUP50, OBSL1, PDIA3, PIK3C3, PIP4K2C, PPP2CB, PRDX5, PSMA3, PSMD11, RBM22, RPL13, RPL32, RPUSD3, SEC24D, SERPINB9, SKP1, SLC44A1, TARS1, TNIP1, TRUB1, UFD1, YARS1

Column: Table1.XLSX-Table_S3-Unnamed_70
Genes (53): CERS5, CORO1C, DARS1, DCAF6, DCP1B, EBAG9, EIF1AX, EIF2D, ENDOG, EPRS1, ERP44, FZD5, FZD6, GAN, GEMIN7, GPKOW, HSPB1, HTT, IFNGR1, KIF18B, LRSAM1, MAN1B1, MAPK1, MPV17L2, MRPL43, MRPS10, MRTFA, NDUFAF2, NDUFS7, NEDD8, NUP58, PDIA3, PIGK, PIP4K2C, PITPNB, PLD2, PRDX5, PSMA3, PSMD14, PSMD8, RNPC3, RPL17, RPS10, RSRC1, SEPTIN8, SLC30A6, SLC9A1, SMPDL3B, TENT4B, TNRC6B, TUT7, UGDH, YBX1

Column: Table1.XLSX-Table_S3-Unnamed_71
Genes (51): CHMP4A, CSTA, DCP1B, DCTN3, DERL1, EIF1AX, EIF3J, EIF4A3, EPB41, ERCC5, FAM20B, GABARAPL2, GAN, GATAD1, GLMN, GPS1, IARS1, IDUA, IQGAP2, KIFC1, MAP4K4, MAPK1, MCRS1, MRC2, MRPS10, MRPS26, MTCH1, MTFMT, NDUFB6, NDUFV2, NPLOC4, NUTF2, OCRL, PGM3, PIGT, PLCB3, PLD1, PLEKHA5, PSMA7, PSMD2, PSME1, RPL13, RPS4Y1, RTRAF, SERPINB12, SLC30A7, SMARCC1, SPP1, TFB2M, UBE2V1, USP14
